Paper: PMC11442982
Source: Rummagene, which extracts columns of genes from supplementary tables. Genes are given as human symbols even where the study used another organism, and not in the table's order.

Column: 41467_2024_52388_MOESM1_ESM.pdf-8-Antigen
Genes (35): KLRB1, IL7R, KLRD1, CD2, CD38, NCAM1, CD19, CD33, CD226, NCR1, PDCD1, CD40, CD34, CX3CR1, IL2RB, CD7, CR2, FAS, CTLA4, CD8A, DPP4, ITGB2, IL15RA, CD5, ICAM2, KLRK1, CD14, CD4, CD81, CD69, ITGAE, CD22, HAVCR2, ENTPD1, CD28

Column: 41467_2024_52388_MOESM1_ESM.pdf-10-ADA
Genes (42): BPI, BIN2, C1QA, CASP3, CCL19, BTG1, B3GAT1, CCL4, APOE, BACH2, BCL11B, AQP9, CCL13, AURKB, CCL5, CCL1, AIM2, BIRC3, VSIR, CASP5, BLNK, CCL17, BTLA, ANXA5, ARL4C, ATF6B, CBLB, BCL2, APOBEC3G, BCL6, ARG1, BAX, ADGRE1, ALAS2, CCL2, ADGRG3, CCL3, BLK, AZU1, C1QB, AOC3, BCL2A1

Column: 41467_2024_52388_MOESM1_ESM.pdf-10-CCR3
Genes (40): CD9, CD3E, CCR9, CCR7, CD44, CD1C, CD8A, CD1B, CD48, CD70, CD63, CD3G, CD36, CCR6, CD34, CCR5, CD37, CD3D, CD33, CD27, CD72, CD22, CD1A, CD2, CD40, CD8B, CD4, CCR10, CD38, CCR4, CD24, CD69, CD28, CD40LG, CD14, CD52, CD7, CCR8, CD6, CD5

Column: 41467_2024_52388_MOESM1_ESM.pdf-10-CD163
Genes (42): CD209, CXCR2, CXCL11, CXCR3, CNTNAP3, CST7, CEACAM8, CD300A, CHI3L1, CXCL9, CD247, CXCL1, CLEC2D, CMTM2, CXCL8, CD274, CD244, CXCL5, CSF2, CXCR1, CPA3, CLEC4E, CR2, CSF3, CXCL2, CNOT2, CTSG, CHI3L2, CXCL10, CTSD, CD200, CXCR4, CTLA4, CMKLR1, CLEC4D, CX3CR1, CXCL16, CLC, CXCL13, CTSW, CLEC10A, CXCL3

Column: 41467_2024_52388_MOESM1_ESM.pdf-10-DUSP1
Genes (42): EGR3, FOSL1, FOXO3, GAB2, GNAI2, FYB1, RIPOR2, NIBAN3, FYN, GIMAP2, GIMAP5, DUSP4, FCER1A, GLG1, GHR, FCER2, FOSB, FCN1, FTH1, GATA3, ENTPD1, FCGR3A, EBF1, FN1, DUSP2, FASLG, GIMAP7, F5, FLT3, EGR1, EPX, FAS, FCER1G, FBXO22, FOXO1, FOXP1, ELANE, F13A1, EOMES, FUT4, FOXP3, GAPDH

Column: 41467_2024_52388_MOESM1_ESM.pdf-10-HAVCR2
Genes (30): HLA-DMB, IFNA1, ICAM1, IFNG, HMGB2, IFNGR1, HLA-DRA, HMMR, HLA-A, IL1R2, IFITM2, HLA-DPA1, HLA-DRB3, HLA-DQB1, IL33R, HLA-C, IKZF1, IL2RA, IL1RN, HLA-DPB1, IFITM3, IL2, IER3, ICOS, HLA-DQA1, HLA-DMA, IL1B, IER5, IKZF2, IGBP1

Column: 41467_2024_52388_MOESM1_ESM.pdf-10-IL6
Genes (42): ITGB2, PCLAF, IRF8, IL9R, IL21, IL13, IL15, ITK, IL33, IL22, KCNE3, ITGAX, IL31, KIT, JUNB, KLRB1, IL12RB1, IL6R, IL12RB2, IL9, IRF4, IL12A, IL15RA, IL18R1, ITGAE, IL25, JCHAIN, IL17A, IL17F, IL18RAP, ITGA4, IL18, KIR2DL1, JUN, ITGAM, ITGAL, IL23R, IL7R, KLRC1, KLRC3, IL32, KDELR1

Column: 41467_2024_52388_MOESM1_ESM.pdf-10-LAMP1
Genes (42): MGST1, PDIA4, LAT2, NKG7, MS4A1, MMP12, LAP3, MKI67, OAS1, NT5E, PDCD1, LTA, NCAM1, PASK, MYC, NINJ2, MZB1, LAMP3, NCR3, LGALS1, LTB, PDIA6, LGALS3, LY86, LIPA, PAX5, LILRB4, MMP9, LAT, NAMPT, LIF, MITF, LYN, LEF1, MCM4, NRP1, LRRC32, MCM2, LGALS9, PCNA, LCK, MME

Column: 41467_2024_52388_MOESM1_ESM.pdf-10-PRDM1
Genes (41): PTPRC, TGFBI, RNASE6, SLC25A37, PSEN1, SELPLG, STAT6, S100A12, PRDM1, SPOCK2, PTTG2, TCF4, STAT5A, RPN2, RORC, STAT1, SNCA, QPCT, S100A10, TGFB1, PRF1, SLC7A7, STAT3, RUNX3, SEMA7A, S1PR1, STAT4, RORA, TCF7, SLAMF1, TCL1A, PTGDR2, TBX21, THBD, PYCR1, RNASE2, RGS1, SELL, SPP1, TGFB3, S100A9

Column: 41467_2024_52388_MOESM1_ESM.pdf-10-TLR8
Genes (39): TREM1, ZBED2, ZAP70, TNFRSF25, ZNF683, TNFRSF9, TNFSF8, TPSAB1, VPREB3, UBE2C, VMO1, VSIG4, YBX3, VNN2, TLR9, TNFSF13B, TNFRSF13C, TNFRSF8, TMEM97, ZBTB16, VPS28, TNFRSF1B, TNFRSF4, XCL1, TNF, TOP2A, TRIB2, TNFRSF17, TNFRSF18, TRAT1, VEGFA, NCOR2, TNFSF14, TYMS, TXK, TNFSF13, TSPAN32, TNFSF10, XBP1

Column: 41467_2024_52388_MOESM1_ESM.pdf-11-CCL20
Genes (5): CCL22, CCND2, CCNB1, CCR2, CCR1

Column: 41467_2024_52388_MOESM1_ESM.pdf-11-CD74
Genes (5): CD86, CD79A, CD80, CD79B, CD160

Column: 41467_2024_52388_MOESM1_ESM.pdf-11-CXCR5
Genes (5): DEFA4, CXCR6, DOCK8, DPP4, DEFA3

Column: 41467_2024_52388_MOESM1_ESM.pdf-11-GNLY
Genes (5): GZMB, GZMM, GZMA, GZMH, GZMK

Column: 41467_2024_52388_MOESM1_ESM.pdf-11-IL2RB
Genes (5): IL5, IL4, IL3, IL3RA, IL4R

Column: 41467_2024_52388_MOESM1_ESM.pdf-11-KLRC4
Genes (5): KLRK1, LAG3, KLRG1, KLRF1, LAIR2

Column: 41467_2024_52388_MOESM1_ESM.pdf-11-PECAM1
Genes (5): POU2AF1, PI3, PIK3AP1, PIK3IP1, PMCH

Column: 41467_2024_52388_MOESM1_ESM.pdf-11-THBS1
Genes (5): TLR7, TIGIT, MYO18A, TLR2, TK1
